Paper: PMC4816846
Gene lists read by software from the paper's tables and supplementary files (Rummagene). Names were converted to human gene symbols, whatever the organism studied; row order is not kept.

Column: mmc1.docx-1-Parameter
Caption: Supplementary tables
Genes (17): BLM BUB1B CCNB1 CCR1 DDX39A DTX2 EEF1A1 ENSA MMP15 NFATC2IP OBSL1 PIM1 RCHY1 STIL TCF3 TPX2 TRPV6

Column: mmc1.docx-3-Symbol
Caption: Supplementary tables
Genes (18): BLM BUB1 CCNB1 CCR1 DDX39A DTX2 EEF1A1 ENSA MMP15 NFATC2IP OBSL1 PIM1 RCHY1 STIL TCF3 TPX2 TRPV6 VPS9D1
